Paper: PMC8517202
Source: Rummagene, which extracts columns of genes from supplementary tables. Genes are given as human symbols even where the study used another organism, and not in the table's order.

Column: main.nxml--Nearest_gene
Caption: and our previous work in the caudate nucleus (orange data points Figures 1B and **Table 2**)  Differentially methylated regions and genes in common between the nucleus accumbens and the caudate nucleusSPEGTHPDXDC1LDHDSYT5IRX18.56PTPRN2−8.40PRRT44.75SH2D3C4.82WNT1−10.01ASPG−9.54MIR9-3HG9.16CDH222.84
Genes (15): KCP SLC16A12 LRFN1 SHISA7 SYT5 EHBP1L1 M1AP TH HDAC4 MRGPRE NBPF8 OBI1 IQCE PALLD ZNF575

Column: main.nxml--Gene
Genes (12): SYT5 LDHD IRX1 PDXDC1 CDH22 TH PRRT4 WNT1 ASPG PTPRN2 SPEG SH2D3C

Column: mmc2.xlsx-Table_S3-Unnamed_3
Caption: 0.05 when comparing cases and controls and after controlling for covariates such as ethnicity (**Table S3**)  Tables S3. Differentially methylated region in the nucleus accumbens, related to Table 1
Genes (121): NCR2 MICALL2 LMTK3 EXOC3L2 KLF10 MYO9B PALLD WNT1 EHBP1L1 KCNJ9 GP5 PPP1R36 PTPRN2 KCNT1 ZNF662 PEAR1 CTDP1 NBPF8 SYT5 ZNF536 MCUR1 DBF4 ZNF503 LRRC26 ZNF575 ZPBP SLC16A12 LMX1A BAIAP2L2 SH2D3C TRAPPC9 HSPG2 GLIPR2 MGST2 ZSWIM9 EFCC1 LDHD TMEM200C THEM6 MRGPRE VSIG10L CHKB IL17D ELFN1 MROH5 AGAP2 TH OBI1 NOTCH1 ACTN1 PRLH DGKZ CYP26C1 EBF3 NUDT14 ZBTB46 OCA2 NRN1L ZIC1 PLEKHH3 MRFAP1 GDF6 PMEPA1 KCTD15 DUSP22 NID1 BARX1 SHH IQCE SHISA7 NOL4L PRRT4 LRFN1 PDXDC1 CDH22 TNXB EML1 SLC25A39 IRX1 IGIP ANKRD63 CERKL SOX10 HMX1 ST18 MAGI2 MVB12B GP1BB MEST FANK1 HDAC4 SOWAHB SCART1 NR2F1 USP35 TSPAN14 PADI2 HIVEP3 VSTM2A DGKD ARHGAP39 C1orf94 KCP ORAI3 FLI1 ARHGAP22 ETS1 M1AP ASPG TNFRSF12A NFIC LTBP4 ZFP36L2 RTKN PALM2AKAP2 SPEG ZNF273 PTK2B MARVELD2 NRDC ZFTA
